Gene lists read by software from the paper's tables and supplementary files (Rummagene). Names were converted to human gene symbols, whatever the organism studied; row order is not kept.

Genes (15): ANKRD1 AOC2 ATAD5 CCNE2 E2F2 E2F8 EVI2A FAM111B IL7R KALRN LYLDT1 MCM10 NEB VRTN WWC1
Column: pone.0120137.s002.pdf-0-Gene_Symbol
Caption: up- and down-regulated genes, according to the microarray results, are shown in S1 and **S2**  25 top down-regulated genes on simvastatin-treated MSC.(PDF)  Click here for additional data file

Genes (9): ADARB1 ARHGAP11A BIRC3 CD274 DMC1 GDF6 KLHL23 PPARGC1B ZNF367
Column: pone.0120137.s002.pdf-1-VAV1
Caption: up- and down-regulated genes, according to the microarray results, are shown in S1 and **S2**  25 top down-regulated genes on simvastatin-treated MSC.(PDF)  Click here for additional data file

Genes (16): AKR1B10 CMKLR1 CRABP2 DDIT4 GAP43 GJB2 HS3ST1 HYAL1 KCNN4 KLF4 MALL NGEF PMCH RAB27B TMEM26 TNXB
Column: pone.0120137.s001.pdf-0-Gene_Symbol
Caption: top 25 up- and down-regulated genes, according to the microarray results, are shown in **S1**  25 top up-regulated genes on simvastatin-treated MSC.(PDF)  Click here for additional data file

Genes (5): AKR1C1 ANKDD1A OLFML2A PTGER1 THBD
Column: pone.0120137.s001.pdf-1-PLCD4
Caption: top 25 up- and down-regulated genes, according to the microarray results, are shown in **S1**  25 top up-regulated genes on simvastatin-treated MSC.(PDF)  Click here for additional data file

Paper: PMC4395223
